Source: Rummagene, which extracts columns of genes from supplementary tables. Genes are given as human symbols even where the study used another organism, and not in the table's order.

Genes (2436): PAEP, SELENOS, EFNB2, SPRED2, SNCA, MCCD1, OSCAR, HNRNPDL, PER3, CASP5, PCLAF, THBS1, ORMDL3, CD59, POT1, HOXD4, CST3, ATP6V1H, VPS37C, IL12A, TNFSF15, TERF2, JAK3, TSPO, SAPCD1, KRT13, MNAT1, MAP1LC3A, ZNF334, TGFBI, KNG1, CD80, EPHA3, UQCRFS1, UNG, HNRNPC, TNFSF4, ANXA2, SLCO6A1, POLD1, BPI, VARS2, NRP1, CYCS, MYO9B, REN, CPB2, CCN2, SFTA2, CCR2, THBD, PRMT5, PLA2G4A, IRAK1, SCLY, FSCN1, CYP7B1, P2RX3, CYP19A1, SUMO2, ANXA6, SEMA6A, TAP2, MAPK13, CD86, CD93, IL36B, TNFSF13B, MICB, CEP70, IL17A, CD9, LMNA, TREH, ABO, CD48, LY6G5C, TNFSF14, TG, MUC17, RUNX1, FOXO3, TIE1, ASPM, PPCDC, ANXA5, KLRC1, PLG, PLAUR, MCAM, CLTA, ABCC5, JAK2, CYLD, CLSTN2, PYDC1, LRP2, SRY, NR4A2, IP6K3, BMS1, MBP, PBOV1, ACE, CIP2A, IL20, H4C14, LCK, MAB21L2, TPO, ZSCAN26, COL18A1, TEC, FLT3LG, STATH, ADAM11, HLA-E, CD5, TNFAIP2, BDNF, RTL1, AMD1, NCF1, CXCL9, MMP3, PSMD12, NMT1, TRPM3, KLRD1, FN1, CIRBP, GARS1, CLEC1B, DEFA3, PAX5, IFI35, KRT16, CDK1, WNT5A, MAPK14, CD34, MAP3K3, APRT, BBC3, APCS, ERG, CD46, GPBAR1, ETFA, AIRE, CIC, ZNF423, METTL3, ZNF644, SELL, FPR1, CCL23, FBXO2, NLRP2, PSMB6, TP53, PPP1R1A, SLC8A3, TGIF1, CPQ, ACR, PPAN-P2RY11, S100A1, ASB15, IL2RA, MDM4, P2RY2, SPARC, CHRNA7, SUMO1, IFI44, CD274, TIGIT, HGF, DHX16, SLC19A1, IL38, BMX, MAP2K4, DRD2, BDKRB2, NCR3, P2RX4, IL37, STEAP4, NTRK1, SIGLEC1, ZDHHC2, ELANE, CHUK, FLT4, CXCR6, CCL13, MASP1, SQSTM1, DNMT3B, CCL17, HLA-DRB3, CCHCR1, EPB41L5, LOC107987462, LOC102723407, SPAG11A, SFRP5, FGFR3, HMGCR, SMIM40, TNFRSF14, ATIC, PADI3, LRRC31, PLD3, UBASH3A, MASP2, TIMP3, HOXD11, CCN6, IFNA1, SHBG, HFE, LCE3C, PTBP1, TERT, LAIR1, SEMA3A, ROBO3, CD8A, RASL12, CSF2, BMP2, S100A11, EGR1, CXCL10, KLRB1, EPHB1, EPO, STC2, TRAF1, MPP1, TMEM179, CD79A, SLC5A7, DNASE1, JTB, PRDM10, RASGRP2, EGLN1, PCSK1, BRD4, RPS6KA5, MOBP, AMACR, MUL1, HDAC4, CRHR2, NEU1, LRIT1, UGT1A1, CCL14, ZFYVE9, ELN, MTDH, LILRA2, IL17F, BAIAP2L1, SMPD1, DSPP, MYC, GPT, ITCH, SOD3, CLEC4E, MUC5AC, AGER, FCN2, ASF1A, CALM1, ANG, SPRY2, PIK3CB, CYP21A2, GRB2, MSRA, PLCL1, PSG5, USO1, LTB4R2, SMTNL2, IL23R, TRIM39, C3, SIGLEC7, CFAP20DC, CRISP3, RNASE2, NDUFA13, CD109, MACIR, NR3C1, SNAI1, BRD1, CSK, GHSR, S100A8, RAD51B, TMEM147, IRX5, ABCC4, AAAS, FCGR1A, SOST, CD38, PGR, JUN, FADS1, MTNR1B, KRT5, GRPR, PRL, PARP2, HSPB1, IFIT2, WDR11, WNT10B, IL1RN, CNTRL, WARS2, PTPRJ, DAXX, F3, GPC5, FASLG, FGF21, SPSB1, SF3B6, NGF, TNFRSF1B, DICER1, BMP4, KCNQ1, CCL20, RETN, IKZF2, EXOSC1, MAGI3, TLE3, MSH6, MX1, ARHGAP24, MTHFR, CARD8, RAPH1, IL1RAP, HSPB8, GNE, PIK3R2, FOS, GRAP2, FOLR2, CRHR1, FOSL1, HSD17B6, SGCG, CHEK2, LMLN, TAC1, DLEU7, PAPOLA, RIT2, CCL8, ITGA1, CLEC10A, HOXD9, PDPK1, DGKQ, MMEL1, APAF1, SOX5, ERCC2, CTSC, CDK5RAP2, CASP3, IL12RB1, CEMIP, ITGB2, HES1, TNNC1, IMPACT, UGT1A8, CXCR1, WDFY4, ADAMTS5, ITGAM, FGF4, TBX5, UNC5C, FOXO4, SEMA4D, BRD2, DDA1, TIRAP, RYR1, CDK4, HIPK2, FCRL3, SIAE, VCAM1, AFP, NR2C2, MCL1, CCL1, TNFRSF18, TMED7-TICAM2, CYP2C19, B4GALT7, MDM2, MST1, LPAR1, GRK2, PADI4, MBD4, PAK1, AURKA, CHI3L1, PPIA, UCN3, ZBTB7A, GABBR1, HSPA1B, NAT10, ESRRB, NCF2, CTSK, SPR, MAST3, PDGFD, SIGIRR, ANKH, RNASEH2B, YAP1, RAF1, EBNA1BP2, AQP9, NONO, ADGRG1, SNW1, CCL26, PHRF1, TNFSF13, JAM3, DNMT1, ADIPOR1, KIR3DS1, AKT2, AHSA1, POLG2, LY6G6C, FUT4, MOS, PIEZO1, CCL7, CLOCK, GYS1, GPX1, KIR2DS3, KYNU, SLC17A4, ENHO, TRAF3IP2, H2BC12L, SH3BP2, CD6, CYP2B6, WNT1, LRP6, ABCC8, KRTAP5-9, COG6, MMP13, ROS1, CD74, ASAH1, CXCL13, BMP10, HRG, DNAJC14, ACOXL, KRT8, RNASE1, PON1, TF, IL27RA, CHRM3, CPB1, CLEC4A, ESR1, SYNGR1, NCOR1, KLRK1, STAT6, RAVER1, ELK3, RABEP1, ICAM3, SSTR4, ATR, CTSB, PRDM1, TMEM158, COL4A5, CSF1, TGFA, KIR2DS2, HMOX1, FADS2, CD69, MT-CO1, BTN1A1, IL1RAPL1, IL6R, MUC1, SLPI, TPSAB1, CDCA5, TRAP, SHCBP1, TNFAIP3, SRF, PLAAT4, CTNNB1, FGF23, CAPG, B3GNT2, TAT, RUNX2, AGTR2, GSTM2, PPIL4, TRIM40, FSTL3, MS4A1, TPP1, STIM1, TMPO, DNTT, CYP2E1, DUSP1, LRP5, TP73, EGFL8, ITGA5, LONP1, PTEN, NELL1, XRCC1, IRAK3, LOC105379528, NPAS2, PCDH15, WDR26, CRABP1, MSMB, NLRP1, IGFBP1, DCLRE1C, TRIM10, RBFOX1, RAG1, PPP1R2C, NFATC1, MMP16, PHLDB1, HLA-A, DNAJB6, SERPINA1, ISG15, PCSK9, IL19, CXCL16, IL11RA, HDAC3, C4A, RAC2, PCNA, ANGPT1, SLC38A1, TACR2, PGF, NAT2, ABCF1, AHNAK, DYRK1A, SMAD7, SIGLEC9, TFF1, CD40LG, CCR4, FGB, HTR2A, TIA1, MAP3K5, KIR2DL3, B3GNT9, NOD2, TAGAP, STAT5B, PLEKHO1, APOB, VIM, FOXJ3, MIP, DCTN6, VEGFD, LRP1, GTF2H1, HARS2, HK2, IL17D, PIK3CD, ADAD1, SUPT20H, PSMB5, SPAG16, COG2, DUSP8, PPT2, TBC1D9, ACAD8, IL7, GDAP1, PTPRK, A1CF, STAT4, CCDC134, CIZ1, MAL, PRRC2A, ADAMTS9, MGAT5, ENO1, STAT3, ERV3-1, VPS52, FAS, CCK, DDX6, CIB1, REV3L, PI3, ABCC11, RTKN2, DHX32, TRIM21, PCYT1A, ALOX5AP, BTNL2, APOE, RDX, CDH11, MALT1, DNAJB1, AREG, SHH, IFNLR1, AGTR1, PLB1, BCL3, SLC16A3, CD68, LAT, HSPBP1, NR1I4, NRM, TMPRSS13, CUL1, MAP3K4, SGCZ, NCOA1, SAT1, AMOT, IL6ST, DBP, A2M, CTIF, GPRC5A, MARCHF1, SOCS3, PRCP, CA3, GC, TNFRSF10B, ETS2, SLC22A4, HSD11B1, APP, RIPOR2, ENTPD1, TRPV1, HMGA2, CD44, CAPRIN1, GNA12, MET, MMP10, GDF11, NNAT, AZGP1, LRRC18, LOC102724971, DOCK2, JAM2, SMUG1, GRHL3, MTMR3, PTGS2, ADAM8, CD276, SDC3, GSTK1, CEBPB, CDKN2A, RMDN2, HLA-DRB1, IL24, PDGFRA, TRIM39-RPP21, GPC1, IKBKB, CHP1, IGFBP7, OR5V1, IL11, FLT1, OXA1L, MUC2, QTGAL, TAP1, SIRPA, CASP7, PTX3, ACTG1, ANO8, DCK, CENPE, MITF, RGS1, SAA4, HLA-DQA1, EPAS1, VARS1, PIWIL4, TGFB3, FCGR2B, UTRN, IGFBP5, SFTPD, COL11A2, AQP1, HLA-C, TBX3, GPR39, NEBL, KIR3DL1, JAK1, EFHC2, FCER2, NFIA, ICAM1, CCR3, CLDN1, CDSN, CTSD, ZNF679, UBL5, C3AR1, MMP8, MUC4, GLCCI1, CD160, PSMD7, IL25, DLL1, P2RX2, LECT2, CASTOR1, EHMT2, BCL2, GADD45B, NR1I3, CHST3, LAMA3, BCS1L, EBAG9, GDF15, TYRP1, OS9, LRG1, CD55, CRK, HDC, PRG4, DNAH8, PPAN, TBX21, MKI67, GRK1, SLC6A11, HCLS1, CASP12, SRGAP1, MTX1, HDAC9, PXK, LGALS2, TMEM235, CSMD3, FGD1, CX3CR1, HDGF, TIMP2, EREG, KDM6A, TNIP1, ZNF292, CDK2AP2, CREBBP, STAT5A, CD70, PAK3, NELFCD, ZC3HC1, IL17RD, ASIC3, JAZF1, CYP1A1, KIR2DL2, LRAT, GTF2I, HDAC5, IL3, GATA2, APLN, PIWIL2, POU2F1, PTPN14, GALNT18, KLK3, CNTN2, CPOX, CD63, TLR2, CXCL12, IL4R, HSPD1, CDKN1A, CIAO3, MAPK9, SOCS1, PRSS55, SERPINA3, SDC4, MAP3K11, SYNM, PHTF1, ARRB1, SLC16A4, SCD5, PRELP, OPRK1, GSK3B, PECAM1, PER2, IL18R1, OAZ1, POU2AF1, DPP4, CREG1, TRAF6, MYO18B, AKR1D1, EBF3, PDE4A, AFF1, TIMD4, NOS1, KITLG, PPP1R10, OLR1, MTRR, CLEC12A, SELE, B3GAT1, EGR2, CD226, TGM2, MSI1, BANK1, CFB, PGK1, RELA, F2, TAL1, MT-CO2, PTK2, CRP, ACAN, RPL37A, MARF1, TNFRSF4, TCF3, BLTP3A, S100A4, ARHGEF5, PLD4, PLK3, IFNA13, OSCP1, CYSLTR1, EOMES, ERBB3, TNFRSF17, PCBP4, HOOK1, CSF2RA, TCN2, MAP4K3, CP, CALD1, ANP32B, TYROBP, IGFBP3, HOXD10, SESN2, DUSP22, DHODH, TRPM2, DDAH2, IL20RA, BCL2L1, IL21R, NLRC5, MMP14, CCND1, TYMS, MDGA2, MMP7, LGALS3BP, DUSP2, LCAT, ITGAX, CASP1, TPT1, PLEK, NUP62, SLC22A5, GRP, ZBTB38, GIT2, TNFRSF11B, KIDINS220, KRT20, MARK2, FCGR3B, ITPR2, CD36, KANK4, CD58, NME1, VSTM1, KLF12, ID1, ERICH1, TMEM60, PHEX, PML, EFEMP2, CTHRC1, CHGA, CD28, CALR, CALCRL, ACTA2, DNASE2, ATOH1, DPEP1, ATG16L1, SLC60A2, PDE4D, ASPSCR1, ITIH1, ADI1, LGALS8, MPIG6B, ADRB2, GAB2, FCGR2C, HLA-DOB, DLG2, IFNGR1, MAPK8, ADA, NKAP, MIA, SMG1, ADRA1A, UCN, PROP1, ATM, CD163, ALDH1A2, CUL5, LPAR2, VSIG4, GIN1, CDKN2D, RECK, NUMB, C4B, RMDN3, KLF2, ATF7IP, UGT1A7, NR1I2, RAB40B, PLA2G10, ZBTB16, IL1A, HLA-DRB5, CYP3A4, PROM1, NEDD9, SMAD1, ANGPT2, LPA, LILRB3, BRAF, SDC2, CLDN7, SYVN1, AFF3, DCLK3, HIF1A, REXO1, CD4, TLR10, LNPEP, HSPA14, PADI6, TLR1, NFAT5, NECAB2, PUF60, REG1A, PPP1R15A, MSH2, CAT, IRF4, LIG4, RCHY1, MOG, CXCR3, NADSYN1, BAK1, TAGLN, CXCL11, SIRT1, H4C13, KIR2DL5A, CASR, STXBP6, IGFBP6, KLRC4-KLRK1, MOK, RHCE, TBX1, REM1, APOM, WNK1, EIF4E, SAA1, AR, TNFRSF9, GLP1R, LY6G5B, FSTL1, ATP6V1G2, HDAC6, PRSS2, GLB1, IGFBP4, ELF3, SCO2, IL18, GDF2, P2RX6, REL, RABGEF1, NPPA, MSH3, PRKCB, PKN1, BMP6, HLA-DOA, TNXB, PLCG2, HCRTR1, DOT1L, PNPLA2, CTRB1, CNR2, EPHA1, CASC3, ACACA, TTN, PRMT1, ARL15, MMP15, PIM2, LGALS3, ZNF469, CD247, HAGH, MAPK10, CDAN1, CCDC88C, CLEC6A, CA2, SLC46A1, EMD, DDX39B, S100A9, SPHK2, NLRX1, CHAT, HIP1, MON2, IFI27, IFI16, TRAF3, IL12RB2, NAA10, F10, SPP1, POU5F1, TARP, NBN, PCSK6, PDCD1LG2, MEFV, IL33, TAC4, CD47, RBP2, FLVCR2, PRF1, TADA1, SAR1A, HSPA8, LYVE1, PRAM1, SLC52A2, DDR1, IL32, PAM, FABP5, CYB5A, KIT, CD1C, ZKSCAN4, STAT1, RRAS, GCH1, ITIH4, IER3, TLR5, ADAMTS12, TRG, SLURP1, RORC, CRH, CCN1, NFE2L2, EFEMP1, BCHE, TAX1BP3, MBD2, CR1, ALDH2, MAPK1, NOS3, CCR5, SFRP2, SH3PXD2A, SPA17, ADRB3, GADD45GIP1, CRKL, SFTPA2, XBP1, SAMD9, CMKLR1, TLR8, ALPP, BACH2, RARRES2, ELAVL1, UCN2, SYNGAP1, COL4A1, PELP1, EDN1, OLIG3, APC, GNS, HRAS, HECTD4, YWHAZ, CELF2, SLC28A2, DHCR7, VDR, CCT3, PSMA4, TNFRSF1A, MYDGF, CCL4L2, CLEC5A, MRC1, TNF, TNPO3, ANPEP, ISL1, BLTP1, NELFE, FOXP3, NFATC2, ADCYAP1R1, FTO, LST1, FBXW8, CD82, HLA-DPB1, INTS4, SIRT6, TSBP1, ATP6V1G1, FAT1, ERAP2, DHFR, PIK3R3, RNASE3, KDM6B, SULT2A1, H4C15, ABCB1, H4C2, PDIA3, KHSRP, RIPK1, AIMP1, CCR10, CALHM6, KDR, BEST1, IL7R, UNC5B, KCNMA1, BCR, COX5A, TPPP, PSMD9, ZFP42, CAVIN2, CD14, CCN5, SRP54, ACTN1, BIRC5, HNRNPA2B1, RBM45, H4C11, NCOR2, RPL17-C18orf32, IKBKE, SMG7, LAMTOR2, SLC22A2, PIM1, PTGS1, KHDRBS1, S1PR3, DEK, RPL17, HMGB1, RPS4X, FRZB, CCL24, TEK, KCNIP3, RARA, GPR42, ELMO1, PRTN3, PKD2L1, CCR1, MRE11, TPH2, ADAMTS7, ELAVL2, TNFRSF8, PARP1, LY6G6D, DBR1, ROPN1L, HAVCR1, PSORS1C1, RARB, ABCA4, AIFM2, GH1, FGF2, HSPA5, ADORA2A, NKX2-1, PGLYRP1, GPLD1, RPS19, NAF1, PTGER4, HARS1, IL12B, ZNF595, MUC22, RO60, DMD, XIAP, VEGFA, IL17B, GSDME, LTB, ACTB, CCN4, HP, CABIN1, ALDH1A1, TTR, CXCL2, MDC1, PDCD1, CD244, SH2D1A, IAPP, HLA-B, HAS3, HMMR, CRIPTO3, NFKBIA, ACTG2, SEMA7A, KPNA1, NCKIPSD, ABCC6, IFNL2, SLC7A9, YY1, KLK1, ATN1, KLF4, PAG1, EXT1, MUC3A, TLR3, GRK6, SIK1, LTA, ATRNL1, TLR9, IL5, TIMP1, CFLAR, KMT2A, PDLIM3, GLI1, SLC14A2, SLIT3, NR2F1, DEFA1, LOXL2, IL23A, TET1, CDKN2C, UGT1A6, PRKCZ, SP1, CD84, TRB, IRX1, CD2, TRIM15, STAG1, ITGAL, HDAC1, H4C5, ODF1, NMNAT3, LGALS9, AGT, IRF5, NPSR1, LEP, GREM1, ENGASE, SPHK1, BSG, HLA-DRA, SKIC2, EGF, C5, ADAM15, RPSA, IFNB1, AIF1, RMDN1, SPRY1, EMCN, TACR3, LILRB2, HLA-DQB3, CXCL5, RSBN1, GSTM1, SMS, ENPP1, CYBB, CX3CL1, NOX4, SMR3A, LPIN2, MYBBP1A, NFKBIE, INSRR, ODC1, SH2B3, AKIRIN2, MMP20, PRKCA, G3BP1, CRYGD, RPS6KA4, ITGAV, GPANK1, AOC1, CD22, SDF2L1, NR4A3, PPARG, LY96, THOP1, ITGA2, CIAO1, GGH, HAMP, MARCKS, GCK, MIA3, AHSG, DKK3, UCP2, ACOT7, RHBDF2, CYP17A1, GUSB, SLC17A2, ENOX1, H4C8, RHO, IDO1, PDCD5, HAS1, IL18RAP, KIR2DS1, GCHFR, POLDIP2, SPAG11B, ARC, VPS51, PPM1D, ACP1, MTOR, LOX, TNFSF9, NLRP3, UGT1A10, HTRA1, CLU, GDF5, ITSN1, TNFRSF25, COL9A2, GGCT, SOCS2, SLC25A12, IL26, NTN1, ARRB2, MAPK3, HTD2, BRS3, CYP2R1, MARCO, ADA2, TM7SF2, TEP1, POU2F2, PLA2G1B, FKBP5, C4B_2, PTPN22, C5AR1, ATG5, CEBPD, MIF, LDLR, GPR65, IFIH1, KRIT1, NT5E, BCL2A1, ABHD6, TP63, S100A10, TYK2, SOD2, GDE1, HOXD13, DDX39A, ITGA9, XRCC4, LAMP3, GPR15, PRDX2, SEC14L2, CHN2, ACP5, DEF6, BTG3, PADI2, ADIPOR2, SFRP4, GCLC, CSE1L, GCG, RPS6KA3, FLG, TAB2, SLC52A1, MIB1, XPR1, CASP10, CYP26A1, COMP, PTCH1, PON2, UBTF, SATB2, IGF1R, CXCL3, HLA-DQB2, CCNB1, PSIP1, MERTK, THNSL2, TRA, CAV2, CCL3, PCBP1, KIF26B, C2, SERPINE1, UBASH3B, MAPT, PTN, CALM3, ZPBP2, NFIL3, KAT7, RAP2A, TNFSF10, IL2RB, CTSL, ARHGEF7, PTGES, CD19, APOA2, PIWIL1, ITGA2B, GATA3, HSD11B2, ARPC1A, GSN, HSPA1L, GSTP1, RNF2, FGF13, PCNP, NLRC3, WDR27, TFDP1, MMP9, CLYBL, FPGS, ALDH1A3, PDC, KIR2DS5, DVL2, TICAM2, RRM2, SELP, AGPAT1, GPI, TNFRSF13C, PPM1A, SACM1L, PLAT, GHRL, GATA4, ANGPTL4, INS, POTEF, KRT7, BAX, CLEC7A, MBL2, SETMAR, TTC38, DEDD, IFNL1, NOTCH1, CASP8, IRAK2, CDK7, TPD52, ILF3, EDNRA, NFKBIB, ICA1, CNTFR, BRD3, IL1R1, S100B, GART, CXCR5, FCN1, KIF5A, PRR12, PHF19, COTL1, IRF1, INPP5D, FCGRT, ST6GALNAC5, TAPBP, TMED7, DST, TCEA1, SNAPIN, IRAK4, MARK1, DNER, COMMD1, ADORA3, PTMA, SLC6A2, GFRA1, PTPRU, BECN1, CILP, MMP19, LRIG1, S100A12, ISG20, ATF2, PTPN11, TFPI2, COX8A, OR2AG1, HSPB2, H4C1, OGG1, SLC12A9, CCL21, JAG1, VWA7, LGALS1, NCOA3, PLK1, ZAP70, IL17RC, RNF5, NAA25, ADM, SH3BP4, TXNRD1, ENG, CLEC16A, SRSF11, EDNRB, IFIT1, AIMP2, HAPLN1, S1PR1, SLCO1C1, SUB1, GSDMB, BHLHE41, WIF1, CXCL6, LAG3, FOXO1, HSP90AA1, CD40, ZCCHC2, RAB14, PSTPIP1, IFNG, CEACAM8, MANF, HOXC6, TXN, BMP5, NPC2, TBPL1, NUP88, C6orf47, TNC, CSNK2B, TCF19, ALOX5, CCL5, RFC1, KIFBP, RARG, VWF, MECOM, CSRP3, APOL6, MAP2K1, NOTCH4, CYBA, SAA2, APOBEC3C, ASCC1, CDC42EP1, KIR2DL1, NCAM1, LANCL1, CDK6, CAST, PDE2A, CCL11, IL17RA, TREM2, CBLIF, CFDP1, FAM107A, IL6, ZNF302, NFKB1, INHBA, AGBL3, CDKN1B, GABBR2, NQO1, BIRC3, PHACTR3, TRIM3, PRORP, SPZ1, JUNB, LRPPRC, CCL4, NOTCH3, MUC5B, CSF3, ANXA1, VTCN1, GCFC2, ABCC3, IL9R, APOA1, IFNGR2, FCRL4, G0S2, CFTR, NLRP6, FBL, SUMO4, CNN2, NOS2, CREB3, GRK5, GDNF, PPIG, SRL, ORAI1, IRF3, BIRC2, HLA-DRB4, TFF2, MPG, TNFSF11, GPER1, PARP9, SOAT1, RBP4, BCL2L11, CCR9, HSPB3, GTF2IRD1, GAS6, H4C9, GGT6, SLAMF1, IRF8, IL27, PLD1, ARHGEF2, ARCN1, DENND1A, HOXB2, AIM2, SLC40A1, DKK1, CYP3A5, EPHB2, TERF2IP, TESPA1, PPP1R12C, VPREB1, IL10RB, FIP1L1, ERBB2, KCNA4, WNT3, MAP3K7, ARMH1, GABPA, ASRGL1, TCF7L2, PIN1, EIF4EBP1, FLNB, PPP1R11, CNR1, IBTK, DCTN4, PLA2G2A, SPESP1, IL4I1, TRPC5, COL6A1, ADIPOQ, CARD9, MTR, TIMELESS, RAC1, LTBR, TNFSF12, MICA, ADRM1, NR4A1, FLNA, ZGLP1, TRPV2, TNFRSF10A, FHL1, ANXA4, BANP, P2RX1, KAT2A, ASIP, PIK3CA, IL4, CAMKMT, CREB1, EHMT1, VIL1, SCG2, EIF4G1, P2RY12, IGF1, CTH, CIITA, BCL6, ADAMTS4, PLCL2, TMEM187, ATAT1, FTL, LBP, NHS, RAMP2, RGS12, ANKRD55, TFEB, FOXJ1, YME1L1, AKT1, TRPC1, ALPK1, FLACC1, SLC11A1, PROC, STS, NDUFA7, C1QTNF3, BATF, SEMA4A, CRISP2, LOC102725035, RGCC, SLC2A1, DDR2, IL15, P2RX7, KAT5, PRDX5, SYBU, CDKAL1, GZMA, ASPN, HSPA4, LPAR3, SERPINH1, ITGB1, SDC1, RCAN3, RBPJ, XCL1, EXOC4, GEM, MAP2K7, GADD45A, TXNIP, CCL18, NAV2, CSTF3, TNFRSF6B, CCL27, CXCL8, FCGR3A, FOSB, CPA4, CDC42, MMP25, NRSN1, MGARP, E2F2, UHRF1, PDE7A, SSRP1, BTLA, KLF6, TYRO3, EGFR, DCC, CD2AP, SMOX, HSP90B1, CCL25, BTK, VAV1, ACSBG1, PSMG1, TCP11L1, ALOX12, TXNDC5, PSEN1, TBCA, NCF4, RABEPK, COL12A1, OR12D3, PTPRC, P2RY1, IL10RA, NFYA, MFAP4, ROBO1, CD3E, DDIT4, MUCL3, HLA-DQB1, ISYNA1, ITGAE, CCNG2, ZNRD2, BAG6, MSTN, MTA1, PPARGC1B, H4C6, ADGRE2, DNM1L, PDE3A, CHID1, UPK3B, DNAJA2, LRPAP1, DHX40, CYP1A2, MSC, HPGDS, SUOX, ZC3H12A, IL5RA, MTF1, CDA, RCAN1, RASGRP1, POMC, CYP26B1, LSP1, IKZF3, MFAP1, GRIA1, NDST1, AICDA, OPN1LW, MYD88, HEXB, BCL2L12, SOX4, ABCC2, PRKCH, TRPV4, IDO2, MMP12, CRABP2, H4C3, LCN2, RIMS2, LOC102724334, AGBL2, GSTT1, UBE2L3, ADRA2B, UGCG, DCDC2C, CAV1, CXCR4, SLC2A3, FAP, SAAL1, AGXT2, MBNL1, EBP, COL1A1, PTK2B, FCRLA, TNFRSF12A, NEU3, MPO, LCE3B, PSMB8, CFH, ARG1, PPARA, UBE2N, TSC22D3, SLC44A4, THEMIS, CTLA4, ADGRE5, SOD1, MUTYH, POSTN, COLQ, KIR2DL5B, HRH4, CACNA1S, MECP2, VIP, PDPN, SGSM3, TRIM31, SLC22A1, RSPO2, DKK2, TFF3, ZFP36, PTGER2, HESX1, RPP21, TRAF5, ADAR, PSMB9, SPATA2, ST6GAL1, KLRC2, ARG2, C1QTNF6, NUCB2, PDS5A, ALOX15, NPPB, TRD, IL20RB, ICOS, TRPS1, POU3F1, FGF9, SEMA3C, LY6G6F, F2RL1, NKAPL, OR2H2, CD248, FURIN, FAM167A, TMED2, S1PR2, CISH, RAP1A, TSLP, EFNB1, CALM2, ALB, ITGA4, SLC17A5, PPBP, IL16, LIFR, GDPD5, HLA-DMA, F2R, CD27, CSF3R, ATF3, SCD, DECR1, SERPINB2, P4HB, GLS, SST, IL21, ABCG2, BGLAP, CCR6, PGBD1, TIPE2, HSD17B8, MMRN1, SENP1, GJA1, ETS1, TREM1, CLIC1, OSM, CYP2D6, ACKR3, CXCR2, P2RY11, RNF19A, PTHLH, CD209, RET, TGFB2, MMP17, GRIK4, EBI3, FPR2, CCL28, HK1, AHI1, UTS2R, MAGEE1, IGH, SEMA6B, IL22RA1, PFKFB3, TREX1, TNFSF12-TNFSF13, CR2, IL1R2, CCRL2, SFRP1, GPR3, PTPN2, CCR7, SMO, DNASE1L3, FADD, BMAL2, VTN, LAIR2, URI1, COL1A2, SLC5A5, ZNF391, ADAMTS3, SLC3A2, WHR1, STRA6, TNNI3, TNIP3, SERPINF2, BMAL1, CDCP1, MYCN, FOLR1, MRPL17, PDK1, PRAP1, RB1, SUMO3, GNB3, B4GALT1, FLT3, MMP1, GATA1, IRS1, PRRT1, RPP14, MDK, CDK2, CLN8, GRN, SERPINC1, CYP4V2, HPSE, ARID5B, BLK, HLA-DPA1, QPCT, TLR7, CCL4L1, HPRT1, COL2A1, PGM1, RPS18, IL13, PIGR, IL10, SGCA, IL2RG, TNFRSF11A, SRC, GP6, CD1D, NAMPT, TINAGL1, CSF1R, MAP1LC3B, VIPR1, MAP3K2, CUX1, TGFB1, CAMP, WARS1, ENPP2, HIVEP3, GNL1, IFI44L, LHX2, SARDH, UQCC2, CDK5R1, CDC42EP3, ITGA6, PF4, IGF2, PRKCQ, PRDM16, PARD6A, CRIP3, AHR, DR1, NDUFS3, SNAI2, ACTBL2, PTH, N4BP1, FAM53B, HYAL2, KEAP1, CREBRF, CHD7, NFKBIL1, CSNK1E, VEGFC, MT-ND1, PDLIM7, SLC7A5, MMP2, MINDY4, FGF7, VDAC1, CCL2, EZH2, LBR, PEBP1, AMH, ALCAM, AMPD1, CDKN3, CD83, PRDX6, GNAQ, OCLN, PBX2, MUC3B, POTEM, LILRB1, CPA1, CBLL2, CCL19, SLC7A4, FGFR1, ESR2, IL9, RMC1, ADAM17, LILRA3, ZNF175, TLR4, KL, GZMM, LBH, IL15RA, DNAJB4, SERPINF1, LILRA1, ATF6B, CHST4, THY1, ITPR3, PLTP, LIF, NCOA5, HLA-DMB, PIK3CG, CCL3L1, LINC02210-CRHR1, P2RX5, ANXA3, PRDM8, ICOSLG, BGN, PRRT2, NOD1, PIR, TEF, ASPA, HLA-DQA2, UGT1A4, GORASP1, RORA, RXRA, FST, COXFA4L2, GPSM3, TPMT, C9orf72, TACR1, FHL5, IL1B, OSMR, FGF1, DDAH1, HLA-G, RAB8A, PKD1, HAVCR2, TPI1, AKAP12, CTSS, JUND, SETD2, SYT1, CEP89, H4C4, KIR3DL2, PITX2, SSB, ASIC1, RAG2, PRKN, IL18BP, CA1, CPAP, CYRIB, LVRN, ADAM10, LTB4R, PLAU, TSPAN5, IVNS1ABP, CXCL1, FOXC1, FHL2, TYMP, SMAD3, TBXAS1, F9, TGFBR1, FCGR2A, H4C12, GAPDH, LYZ, BCL2L15, WNT16, IL34, KPNA2, IL22, GZMB, HEXA, EIF2AK2, KIR2DS4, CRIPTO, MSH5, HSPA1A, CCL22, RGMB, NXF1, PYCARD, INSR, IL2, QPCTL, ATP1A1, TRIM26
Column: medi-103-e36844-s004.xlsx-C0003873-Gene

Genes (12): NLRP1, LTA, MIF, SLC22A4, IL6, LACC1, CIITA, IL10, NFKBIL1, CD244, PTPN22, PSTPIP1
Column: medi-103-e36844-s003.xlsx-Sheet-Unnamed_5

Paper: PMC10766275
